Paper: PMC12335690
Gene lists read by software from the paper's tables and supplementary files (Rummagene). Names were converted to human gene symbols, whatever the organism studied; row order is not kept.

Column: tcr-14-07-4009.nxml-Table_1-Gene
Genes (6): SLC2A5, HR, PPARGC1A, RORA, CCNG2, PFKFB3

Column: tcr-14-07-4009-supplementary.pdf-0-Gene
Genes (109): SLC25A1, NDRG1, BGN, BCL2, NFIL3, JMJD6, FOS, PFKP, PRDX5, IDS, IER3, HSPA5, CAV1, GPC3, MYH9, SLC2A3, SRPX, ENO1, ACKR3, EDN2, RRAGD, FAM162A, AKAP12, ETS1, NEDD4L, LXN, TPBG, RORA, SDC2, JUN, MT2A, ANKZF1, F3, ALDOA, KLF7, GPC1, HAS1, ALDOC, ATF3, ERRFI1, CHST2, PGM2, PPP1R15A, STC1, ZFP36, UGP2, ADM, MT1E, CDKN1A, SDC3, BHLHE40, CCNG2, LDHC, DDIT3, BTG1, PFKFB3, MAFF, SLC6A6, PAM, CXCR4, IL6, GPI, GAPDH, PLAUR, TGM2, KLHL24, EFNA3, COL5A1, HK1, EFNA1, BNIP3L, SCARB1, AK4, DCN, TIPARP, FOXO3, TGFB3, NR3C1, PDGFB, PKP1, PNRC1, CITED2, TNFAIP3, PPARGC1A, B3GALT6, PCK1, GPC4, GALK1, LOX, SAP30, AMPD3, FBP1, SERPINE1, CHST3, HS3ST1, EGFR, PRKCA, IGFBP3, DUSP1, IRS2, TMEM45A, TPI1, PGF, SLC2A5, KLF6, DDIT4, PYGM, PLAC8, FOSL2

Column: tcr-14-07-4009-supplementary.pdf-1-Gene
Genes (37): CCNG2, MAFF, PPP1R15A, SLC2A5, SAP30, ETS1, ADM, DDIT3, BNIP3L, PCK1, PFKP, ALDOA, PLAUR, GPC1, TPI1, PRDX5, TMEM45A, IGFBP3, NDRG1, SERPINE1, RORA, SDC3, FBP1, PPARGC1A, IER3, ENO1, B3GALT6, RRAGD, NEDD4L, PFKFB3, TPBG, GAPDH, EFNA3, ANKZF1, SCARB1, JMJD6, AK4
